Paper: PMC10257426 (part 2 of 3)
Gene lists read by software from the paper's tables and supplementary files (Rummagene). Names were converted to human gene symbols, whatever the organism studied; row order is not kept.

Column: MOL2-17-1041-s007.xlsx-Pathways_geneset-HALLMARK_E2F_TARGETS
Genes (200): AK2, ANP32E, ASF1A, ASF1B, ATAD2, AURKA, AURKB, BARD1, BIRC5, BRCA1, BRCA2, BRMS1L, BUB1B, CBX5, CCNB2, CCNE1, CCP110, CDC20, CDC25A, CDC25B, CDCA3, CDCA8, CDK1, CDK4, CDKN1A, CDKN1B, CDKN2A, CDKN2C, CDKN3, CENPE, CENPM, CHEK1, CHEK2, CIT, CKS1B, CKS2, CNOT9, CSE1L, CTCF, CTPS1, DCK, DCLRE1B, DCTPP1, DDX39A, DEK, DEPDC1, DIAPH3, DLGAP5, DNMT1, DONSON, DSCC1, DUT, E2F8, EED, EIF2S1, ESPL1, EXOSC8, EZH2, FASTKD4, GINS1, GINS3, GINS4, GSPT1, H2AX, H2AZ1, HELLS, HMGA1, HMGB2, HMGB3, HMMR, HNRNPD, HUS1, ILF3, ING3, IPO7, JPT1, KIF18B, KIF22, KIF2C, KIF4A, KPNA2, LBR, LIG1, LMNB1, LUC7L3, LYAR, MAD2L1, MCM2, MCM3, MCM4, MCM5, MCM6, MCM7, MELK, MKI67, MLH1, MMS22L, MRE11, MSH2, MTHFD2, MXD3, MYBL2, MYC, NAA38, NAP1L1, NASP, NBN, NCAPD2, NME1, NOLC1, NOP56, NUDT21, NUP107, NUP153, NUP205, ORC2, ORC6, PA2G4, PAICS, PAN2, PCNA, PDS5B, PHF5A, PLK1, PLK4, PMS2, PNN, POLA2, POLD1, POLD2, POLD3, POLE, POLE4, POP7, PPM1D, PPP1R8, PRDX4, PRIM2, PRKDC, PRPS1, PSIP1, PSMC3IP, PTTG1, RACGAP1, RAD1, RAD21, RAD50, RAD51AP1, RAD51C, RAN, RANBP1, RBBP7, RFC1, RFC2, RFC3, RNASEH2A, RPA1, RPA2, RPA3, RRM2, SHMT1, SLBP, SMC1A, SMC3, SMC4, SMC6, SNRPB, SPAG5, SPC24, SPC25, SRSF1, SRSF2, SSRP1, STAG1, STMN1, SUV39H1, SYNCRIP, TACC3, TCF19, TFRC, TIMELESS, TIPIN, TK1, TMPO, TOP2A, TP53, TRA2B, TRIP13, TUBB, TUBG1, UBE2S, UBE2T, UBR7, UNG, USP1, WDR90, WEE1, XPO1, XRCC6, ZW10

Column: MOL2-17-1041-s007.xlsx-Pathways_geneset-HALLMARK_MTORC1_SIGNALING
Genes (200): ABCF2, ACACA, ACLY, ACSL3, ACTR2, ACTR3, ADD3, ADIPOR2, AK4, ALDOA, ARPC5L, ASNS, ATP2A2, ATP5MC1, ATP6V1D, AURKA, BCAT1, BHLHE40, BTG2, BUB1, CACYBP, CALR, CANX, CCNF, CCNG1, CCT6A, CD9, CDC25A, CDKN1A, CFP, COPS5, CORO1A, CTH, CTSC, CXCR4, CYB5B, CYP51A1, DAPP1, DDIT3, DDIT4, DDX39A, DHCR24, DHCR7, DHFR, EBP, EDEM1, EEF1E1, EGLN3, EIF2S2, ELOVL5, ELOVL6, ENO1, EPRS1, ERO1A, ETF1, FADS1, FADS2, FDXR, FGL2, FKBP2, G6PD, GAPDH, GBE1, GCLC, GGA2, GLA, GLRX, GMPS, GOT1, GPI, GSK3B, GSR, GTF2H1, HK2, HMBS, HMGCR, HMGCS1, HPRT1, HSP90B1, HSPA4, HSPA5, HSPA9, HSPD1, HSPE1, IDH1, IDI1, IFI30, IFRD1, IGFBP5, IMMT, INSIG1, ITGB2, LDHA, LDLR, LGMN, LTA4H, M6PR, MAP2K3, MCM2, MCM4, ME1, MLLT11, MTHFD2, MTHFD2L, NAMPT, NFIL3, NFKBIB, NFYC, NHERF1, NIBAN1, NMT1, NUFIP1, NUP205, NUPR1, P4HA1, PDAP1, PDK1, PFKL, PGK1, PGM1, PHGDH, PIK3R3, PITPNB, PLK1, PLOD2, PNO1, PNP, POLR3G, PPA1, PPIA, PPP1R15A, PRDX1, PSAT1, PSMA3, PSMA4, PSMB5, PSMC2, PSMC4, PSMC6, PSMD12, PSMD13, PSMD14, PSME3, PSMG1, PSPH, QDPR, RAB1A, RDH11, RIT1, RPA1, RPN1, RRM2, RRP9, SC5D, SCD, SDF2L1, SEC11A, SERP1, SERPINH1, SHMT2, SKAP2, SLA, SLC1A4, SLC1A5, SLC2A1, SLC2A3, SLC37A4, SLC6A6, SLC7A11, SLC7A5, SORD, SQLE, SQSTM1, SRD5A1, SSR1, STARD4, STC1, STIP1, SYTL2, TBK1, TCEA1, TES, TFRC, TM7SF2, TMEM97, TOMM40, TPI1, TRIB3, TUBA4A, TUBG1, TXNRD1, UBE2D3, UCHL5, UFM1, UNG, USO1, VLDLR, WARS1, XBP1, YKT6

Column: MOL2-17-1041-s007.xlsx-Pathways_geneset-HALLMARK_HEDGEHOG_SIGNALING
Genes (36): ACHE, ADGRG1, AMOT, CDK5R1, CDK6, CELSR1, CNTFR, CRMP1, DPYSL2, ETS2, GLI1, HEY1, HEY2, L1CAM, LDB1, MYH9, NF1, NKX6-1, NRCAM, NRP1, NRP2, OPHN1, PLG, PML, PTCH1, RASA1, RTN1, SCG2, SHH, SLIT1, THY1, TLE1, TLE3, UNC5C, VEGFA, VLDLR

Column: MOL2-17-1041-s007.xlsx-Pathways_geneset-HALLMARK_INTERFERON_GAMMA_RESPONSE
Genes (200): ADAR, APOL6, ARID5B, ARL4A, AUTS2, B2M, BANK1, BATF2, BPGM, BST2, BTG1, C1R, C1S, CASP1, CASP3, CASP4, CASP7, CASP8, CCL2, CCL5, CCL7, CD274, CD38, CD40, CD69, CD74, CD86, CDKN1A, CFB, CFH, CIITA, CMKLR1, CMPK2, CMTR1, CSF2RB, CXCL10, CXCL11, CXCL9, DDX60, DHX58, EIF2AK2, EIF4E3, EPSTI1, FAS, FCGR1A, FGL2, FPR1, GBP4, GBP6, GCH1, GPR18, GZMA, HELZ2, HERC6, HIF1A, HLA-A, HLA-B, HLA-DMA, HLA-DQA1, HLA-DRB1, HLA-G, ICAM1, IDO1, IFI27, IFI30, IFI35, IFI44, IFI44L, IFIH1, IFIT1, IFIT2, IFIT3, IFITM2, IFITM3, IFNAR2, IL10RA, IL15, IL15RA, IL18BP, IL2RB, IL4R, IL6, IL7, IRF1, IRF2, IRF4, IRF5, IRF7, IRF8, IRF9, ISG15, ISG20, ISOC1, ITGB7, JAK2, KLRK1, LAP3, LATS2, LCP2, LGALS3BP, LY6E, LYSMD2, MARCHF1, MT2A, MTHFD2, MVP, MX1, MX2, MYD88, NAMPT, NCOA3, NFKB1, NFKBIA, NLRC5, NMI, NOD1, NUP93, OAS2, OAS3, OASL, OGFR, P2RY14, PARP12, PARP14, PDE4B, PELI1, PFKP, PIM1, PLA2G4A, PLSCR1, PML, PNP, PNPT1, PSMA2, PSMA3, PSMB10, PSMB2, PSMB8, PSMB9, PSME1, PSME2, PTGS2, PTPN1, PTPN2, PTPN6, RAPGEF6, RBCK1, RIGI, RIPK1, RIPK2, RNF213, RNF31, RSAD2, RTP4, SAMD9L, SAMHD1, SECTM1, SELP, SERPING1, SLAMF7, SLC25A28, SOCS1, SOCS3, SOD2, SP110, SPPL2A, SRI, SSPN, ST3GAL5, ST8SIA4, STAT1, STAT2, STAT3, STAT4, TAP1, TAPBP, TDRD7, TMT1B, TNFAIP2, TNFAIP3, TNFAIP6, TNFSF10, TOR1B, TRAFD1, TRIM14, TRIM21, TRIM25, TRIM26, TXNIP, UBE2L6, UPP1, USP18, VAMP5, VAMP8, VCAM1, WARS1, XAF1, XCL1, ZBP1, ZNFX1

Column: MOL2-17-1041-s007.xlsx-Pathways_geneset-HALLMARK_G2M_CHECKPOINT
Genes (199): ABL1, AMD1, ARID4A, ATF5, ATRX, AURKA, AURKB, BARD1, BCL3, BIRC5, BRCA2, BUB1, BUB3, CASP8AP2, CBX1, CCNA2, CCNB2, CCND1, CCNF, CCNT1, CDC20, CDC25A, CDC25B, CDC27, CDC45, CDC6, CDC7, CDK1, CDK4, CDKN1B, CDKN2C, CDKN3, CENPA, CENPE, CENPF, CHAF1A, CHEK1, CHMP1A, CKS1B, CKS2, CTCF, CUL1, CUL3, CUL4A, CUL5, DBF4, DDX39A, DKC1, DMD, DR1, DTYMK, E2F1, E2F2, E2F3, E2F4, EFNA5, EGF, ESPL1, EWSR1, EXO1, EZH2, FANCC, FBXO5, FOXN3, G3BP1, GINS2, GSPT1, H2AX, H2AZ1, H2AZ2, H2BC12, HIF1A, HIRA, HMGA1, HMGB3, HMGN2, HMMR, HNRNPD, HNRNPU, HOXC10, HSPA8, HUS1, ILF3, INCENP, JPT1, KATNA1, KIF11, KIF15, KIF20B, KIF22, KIF23, KIF2C, KIF4A, KIF5B, KMT5A, KNL1, KPNA2, KPNB1, LBR, LIG3, LMNB1, MAD2L1, MAP3K20, MAPK14, MARCKS, MCM2, MCM3, MCM5, MCM6, MEIS1, MEIS2, MKI67, MNAT1, MT2A, MTF2, MYBL2, MYC, NASP, NDC80, NEK2, NOLC1, NOTCH2, NSD2, NUCLEOLIN, NUMA1, NUP50, NUP98, NUSAP1, ODC1, ODF2, ORC5, ORC6, PAFAH1B1, PBK, PDS5B, PLK1, PLK4, PML, POLA2, POLE, POLQ, PRC1, PRIM2, PRMT5, PRP4K, PTTG1, PURA, RACGAP1, RAD21, RAD23B, RAD54L, RASAL2, RBL1, RBM14, RPA2, RPS6KA5, SAP30, SFPQ, SLC12A2, SLC38A1, SLC7A1, SLC7A5, SMAD3, SMARCC1, SMC1A, SMC2, SMC4, SNRPD1, SQLE, SRSF1, SRSF10, SRSF2, SS18, STAG1, STIL, STMN1, SUV39H1, SYNCRIP, TACC3, TENT4A, TFDP1, TGFB1, TLE3, TMPO, TNPO2, TOP1, TOP2A, TPX2, TRA2B, TRAIP, TROAP, TTK, UBE2C, UBE2S, UCK2, UPF1, WRN, XPO1, YTHDC1

Column: MOL2-17-1041-s007.xlsx-Pathways_geneset-HALLMARK_PANCREAS_BETA_CELLS
Genes (40): ABCC8, AKT3, CHGA, DCX, DPP4, ELP4, FOXA2, FOXO1, G6PC2, GCG, GCK, HNF1A, IAPP, INS, INSM1, ISL1, LMO2, MAFB, NEUROD1, NEUROG3, NKX2-2, NKX6-1, PAK3, PAX4, PAX6, PCSK1, PCSK2, PDX1, PKLR, SCGN, SEC11A, SLC2A2, SPCS1, SRP14, SRP9, SRPRB, SST, STXBP1, SYT13, VDR

Column: MOL2-17-1041-s007.xlsx-Pathways_geneset-HALLMARK_PI3K_AKT_MTOR_SIGNALING
Genes (105): ACACA, ACTR2, ACTR3, ADCY2, AKT1, AKT1S1, AP2M1, ARF1, ARHGDIA, ARPC3, ATF1, CAB39, CAB39L, CALR, CAMK4, CDK1, CDK2, CDK4, CDKN1A, CDKN1B, CFL1, CLTC, CSNK2B, CXCR4, DAPP1, DDIT3, DUSP3, E2F1, ECSIT, EGFR, EIF4E, FASLG, FGF17, FGF22, FGF6, GNA14, GNGT1, GRB2, GRK2, GSK3B, HRAS, HSP90B1, IL2RG, IL4, IRAK4, ITPR2, LCK, MAP2K3, MAP2K6, MAP3K7, MAPK1, MAPK10, MAPK8, MAPK9, MAPKAP1, MKNK1, MKNK2, MYD88, NCK1, NFKBIB, NGF, NOD1, PAK4, PDK1, PFN1, PIK3R3, PIKFYVE, PIN1, PITX2, PLA2G12A, PLCB1, PLCG1, PPP1CA, PPP2R1B, PRKAA2, PRKAG1, PRKAR2A, PRKCB, PTEN, PTPN11, RAC1, RAF1, RALB, RIPK1, RIT1, RPS6KA1, RPS6KA3, RPTOR, SFN, SLA, SLC2A1, SMAD2, SQSTM1, STAT2, TBK1, THEM4, TIAM1, TNFRSF1A, TRAF2, TRIB3, TSC2, UBE2D3, UBE2N, VAV3, YWHAB

Column: MOL2-17-1041-s007.xlsx-Pathways_geneset-HALLMARK_HYPOXIA
Genes (200): ACKR3, ADM, ADORA2B, AK4, AKAP12, ALDOA, ALDOB, ALDOC, AMPD3, ANGPTL4, ANKZF1, ANXA2, ATF3, ATP7A, B3GALT6, B4GALNT2, BCAN, BCL2, BGN, BHLHE40, BNIP3L, BRS3, BTG1, CA12, CASP6, CAV1, CAVIN1, CAVIN3, CCN1, CCN2, CCN5, CCNG2, CDKN1A, CDKN1B, CDKN1C, CHST2, CHST3, CITED2, COL5A1, CP, CSRP2, CXCR4, DCN, DDIT3, DDIT4, DPYSL4, DTNA, DUSP1, EDN2, EFNA1, EFNA3, EGFR, ENO1, ENO2, ENO3, ERO1A, ERRFI1, ETS1, EXT1, F3, FAM162A, FBP1, FOS, FOSL2, FOXO3, GAA, GALK1, GAPDH, GAPDHS, GBE1, GCK, GCNT2, GLRX, GPC1, GPC3, GPC4, GPI, GRHPR, GYS1, HACL2, HAS1, HDLBP, HEXA, HK1, HK2, HMOX1, HOXB9, HS3ST1, HSPA5, IDS, IER3, IGFBP1, IGFBP3, IL6, INHA, IRS2, ISG20, JMJD6, JUN, KDELR3, KDM3A, KIF5A, KLF6, KLF7, KLHL24, LALBA, LARGE1, LDHA, LDHC, LOX, LXN, MAFF, MAP3K1, MIF, MT1E, MT2A, MXI1, MYH9, NAGK, NCAN, NDRG1, NDST1, NDST2, NEDD4L, NFIL3, NOCT, NR3C1, P4HA1, P4HA2, PAM, PCK1, PDGFB, PDK1, PDK3, PFKFB3, PFKL, PFKP, PGAM2, PGF, PGK1, PGM1, PGM2, PHKG1, PIM1, PKLR, PKP1, PLAC8, PLAUR, PLIN2, PNRC1, PPARGC1A, PPFIA4, PPP1R15A, PPP1R3C, PRDX5, PRKCA, PYGM, RBPJ, RORA, RRAGD, S100A4, SAP30, SCARB1, SDC2, SDC3, SDC4, SELENBP1, SERPINE1, SIAH2, SLC25A1, SLC2A1, SLC2A3, SLC2A5, SLC37A4, SLC6A6, SRPX, STBD1, STC1, STC2, SULT2B1, TES, TGFB3, TGFBI, TGM2, TIPARP, TKTL1, TMEM45A, TNFAIP3, TPBG, TPD52, TPI1, TPST2, UGP2, VEGFA, VHL, VLDLR, WSB1, XPNPEP1, ZFP36, ZNF292

Column: MOL2-17-1041-s007.xlsx-Pathways_geneset-HALLMARK_IL6_JAK_STAT3_SIGNALING
Genes (87): A2M, ACVR1B, ACVRL1, BAK1, CBL, CCL7, CCR1, CD14, CD36, CD38, CD44, CD9, CNTFR, CRLF2, CSF1, CSF2, CSF2RA, CSF2RB, CSF3R, CXCL1, CXCL10, CXCL11, CXCL13, CXCL3, CXCL9, DNTT, EBI3, FAS, GRB2, HAX1, HMOX1, IFNAR1, IFNGR1, IFNGR2, IL10RB, IL12RB1, IL13RA1, IL15RA, IL17RA, IL17RB, IL18R1, IL1B, IL1R1, IL1R2, IL2RA, IL2RG, IL3RA, IL4R, IL6, IL6ST, IL7, IL9R, INHBE, IRF1, IRF9, ITGA4, ITGB3, JUN, LEPR, LTB, LTBR, MAP3K8, MYD88, OSMR, PDGFC, PF4, PIK3R5, PIM1, PLA2G2A, PTPN1, PTPN11, PTPN2, REG1A, SOCS1, SOCS3, STAM2, STAT1, STAT2, STAT3, TGFB1, TLR2, TNF, TNFRSF12A, TNFRSF1A, TNFRSF1B, TNFRSF21, TYK2

Column: MOL2-17-1041-s007.xlsx-Pathways_geneset-HALLMARK_MYOGENESIS
Genes (200): ABLIM1, ACHE, ACSL1, ACTA1, ACTC1, ACTN2, ACTN3, ADAM12, ADCY9, AEBP1, AGL, AGRN, AK1, AKT2, ANKRD2, APLNR, APOD, APP, ATP2A1, ATP6AP1, BAG1, BDKRB2, BHLHE40, BIN1, CACNA1H, CACNG1, CAMK2B, CASQ1, CASQ2, CAV3, CD36, CDH13, CDKN1A, CFD, CHRNA1, CHRNB1, CHRNG, CKB, CKM, CKMT2, CLU, CNN3, COL15A1, COL1A1, COL3A1, COL4A2, COL6A2, COL6A3, COX6A2, COX7A1, CRAT, CRYAB, CSRP3, CTF1, DAPK2, DENND2B, DES, DMD, DMPK, DTNA, EFS, EIF4A2, ENO3, EPHB3, ERBB3, FABP3, FDPS, FGF2, FHL1, FKBP1B, FLII, FOXO4, FST, FXYD1, GAA, GABARAPL2, GADD45B, GJA5, GNAO1, GPX3, GSN, HBEGF, HDAC5, HRC, HSPB2, HSPB8, IFRD1, IGF1, IGFBP3, IGFBP7, ITGA7, ITGB1, ITGB4, ITGB5, KCNH1, KCNH2, KIFC3, KLF5, LAMA2, LARGE1, LDB3, LPIN1, LSP1, MAPK12, MAPRE3, MB, MEF2A, MEF2C, MEF2D, MRAS, MYBPC3, MYBPH, MYF6, MYH1, MYH11, MYH2, MYH3, MYH4, MYH7, MYH8, MYH9, MYL1, MYL11, MYL2, MYL3, MYL4, MYL6B, MYL7, MYLK, MYO1C, MYOG, MYOM1, MYOM2, MYOZ1, NAV2, NCAM1, NOS1, NOTCH1, NQO1, OCEL1, PC, PDE4DIP, PDLIM7, PFKM, PGAM2, PICK1, PKIA, PLXNB2, PPFIA4, PPP1R3C, PRNP, PSEN2, PTGIS, PTP4A3, PVALB, PYGM, RB1, REEP1, RIT1, RYR1, SCD, SCHIP1, SGCA, SGCD, SGCG, SH2B1, SH3BGR, SIRT2, SLC6A8, SLN, SMTN, SOD3, SORBS1, SORBS3, SPARC, SPDEF, SPEG, SPHK1, SPTAN1, SSPN, STC2, SVIL, SYNGR2, TAGLN, TCAP, TEAD4, TGFB1, TNNC1, TNNC2, TNNI1, TNNI2, TNNT1, TNNT2, TNNT3, TPD52L1, TPM2, TPM3, TSC2, VIPR1, WWTR1

Column: MOL2-17-1041-s007.xlsx-Pathways_geneset-HALLMARK_ESTROGEN_RESPONSE_EARLY
Genes (200): ABAT, ABCA3, ABHD2, ABLIM1, ADCY1, ADCY9, ADD3, AFF1, AKAP1, ALDH3B1, AMFR, ANXA9, AQP3, AR, AREG, ARL3, ASB13, B4GALT1, BAG1, BCL11B, BCL2, BHLHE40, BLVRB, CA12, CALB2, CALCR, CANT1, CBFA2T3, CCN5, CCND1, CD44, CELSR1, CELSR2, CHPT1, CISH, CLDN7, CLIC3, CXCL12, CYP26B1, DEPTOR, DHCR7, DHRS2, DHRS3, DLC1, DYNLT3, EEIG1, EGR3, ELF1, ELF3, ELOVL2, ELOVL5, ENDOD1, ESRP2, FARP1, FASN, FCMR, FDFT1, FHL2, FKBP4, FKBP5, FLNB, FOS, FOXC1, FRK, GAB2, GFRA1, GJA1, GLA, GREB1, HES1, HR, HSPB8, IGF1R, IGFBP4, IL17RB, IL6ST, INHBB, INPP5F, ISG20L2, ITPK1, JAK2, KAZN, KCNK15, KCNK5, KDM4B, KLF10, KLF4, KLK10, KRT13, KRT15, KRT18, KRT19, KRT8, LAD1, LRIG1, MAPT, MAST4, MED13L, MED24, MICB, MINDY1, MLPH, MPPED2, MREG, MSMB, MUC1, MYB, MYBBP1A, MYBL1, MYC, MYOF, NADSYN1, NAV2, NBL1, NCOR2, NHERF1, NPY1R, NRIP1, NXT1, OLFM1, OLFML3, OPN3, OVOL2, P2RY2, PAPSS2, PDLIM3, PDZK1, PEX11A, PGR, PLAAT3, PMAIP1, PODXL, PPIF, PRSS23, PTGES, RAB17, RAB31, RAPGEFL1, RARA, RASGRP1, RBBP8, REEP1, RET, RETREG1, RHOBTB3, RHOD, RPS6KA2, RRP12, SCARB1, SCNN1A, SEC14L2, SEMA3B, SFN, SH3BP5, SIAH2, SLC16A1, SLC19A2, SLC1A1, SLC1A4, SLC22A5, SLC24A3, SLC26A2, SLC27A2, SLC2A1, SLC37A1, SLC39A6, SLC7A2, SLC7A5, SNX24, SOX3, STC2, SULT2B1, SVIL, SYBU, SYNGR1, SYT12, TBC1D30, TFAP2C, TFF1, TFF3, TGIF2, TGM2, THSD4, TIAM1, TIPARP, TJP3, TMEM164, TMPRSS3, TOB1, TPBG, TPD52L1, TSKU, TTC39A, TUBB2B, UGCG, UNC119, WFS1, WWC1, XBP1, ZNF185

Column: MOL2-17-1041-s007.xlsx-Pathways_geneset-HALLMARK_MYC_TARGETS_V1
Genes (200): ABCE1, ACP1, AIMP2, AP3S1, APEX1, BUB3, C1QBP, CAD, CANX, CBX3, CCNA2, CCT2, CCT3, CCT4, CCT5, CCT7, CDC20, CDC45, CDK2, CDK4, CLNS1A, CNBP, COPS5, COX5A, CSTF2, CTPS1, CUL1, CYC1, DDX18, DDX21, DEK, DHX15, DUT, EEF1B2, EIF1AX, EIF2S1, EIF2S2, EIF3B, EIF3D, EIF3J, EIF4A1, EIF4E, EIF4G2, EIF4H, EPRS1, ERH, ETF1, EXOSC7, FAM120A, FBL, G3BP1, GLO1, GNL3, GOT2, GSPT1, H2AZ1, HDAC2, HDDC2, HDGF, HNRNPA1, HNRNPA2B1, HNRNPA3, HNRNPC, HNRNPD, HNRNPR, HNRNPU, HPRT1, HSP90AB1, HSPD1, HSPE1, IARS1, IFRD1, ILF2, IMPDH2, KARS1, KPNA2, KPNB1, LDHA, LSM2, LSM7, MAD2L1, MCM2, MCM4, MCM5, MCM6, MCM7, MRPL23, MRPL9, MRPS18B, MYC, NAP1L1, NCBP1, NCBP2, NDUFAB1, NHP2, NME1, NOLC1, NOP16, NOP56, NPM1, ODC1, ORC2, PA2G4, PABPC1, PABPC4, PCBP1, PCNA, PGK1, PHB1, PHB2, POLD2, POLE3, PPIA, PPM1G, PRDX3, PRDX4, PRPF31, PRPS2, PSMA1, PSMA2, PSMA4, PSMA6, PSMA7, PSMB2, PSMB3, PSMC4, PSMC6, PSMD1, PSMD14, PSMD3, PSMD7, PSMD8, PTGES3, PWP1, RACK1, RAD23B, RAN, RANBP1, RFC4, RNPS1, RPL14, RPL18, RPL22, RPL34, RPL6, RPLP0, RPS10, RPS2, RPS3, RPS5, RPS6, RRM1, RRP9, RSL1D1, RUVBL2, SERBP1, SET, SF3A1, SF3B3, SLC25A3, SMARCC1, SNRPA, SNRPA1, SNRPB2, SNRPD1, SNRPD2, SNRPD3, SNRPG, SRM, SRPK1, SRSF1, SRSF2, SRSF3, SRSF7, SSB, SSBP1, STARD7, SYNCRIP, TARDBP, TCP1, TFDP1, TOMM70, TRA2B, TRIM28, TUFM, TXNL4A, TYMS, U2AF1, UBA2, UBE2E1, UBE2L3, USP1, VBP1, VDAC1, VDAC3, XPO1, XPOT, XRCC6, YWHAE, YWHAQ

Column: MOL2-17-1041-s007.xlsx-Pathways_geneset-HALLMARK_P53_PATHWAY
Genes (199): ABAT, ABCC5, ABHD4, ACVR1B, ADA, AEN, AK1, ALOX15B, ANKRA2, APAF1, APP, ATF3, BAIAP2, BAK1, BAX, BLCAP, BMP2, BTG1, BTG2, CASP1, CCND2, CCND3, CCNG1, CCNK, CCP110, CD81, CD82, CDH13, CDK5R1, CDKN1A, CDKN2A, CDKN2AIP, CDKN2B, CEBPA, CGRRF1, CLCA2, COQ8A, CSRNP2, CTSD, CTSF, CYFIP2, DCXR, DDB2, DDIT3, DDIT4, DEF6, DGKA, DNTTIP2, DRAM1, EI24, ELP1, EPHA2, EPHX1, EPS8L2, ERCC5, F2R, FAM162A, FAS, FBXW7, FDXR, FGF13, FOS, FOXO3, FUCA1, GADD45A, GLS2, GM2A, GPX2, H1-2, H2AC25, H2AJ, HBEGF, HDAC3, HEXIM1, HINT1, HMOX1, HRAS, HSPA4L, IER3, IER5, IFI30, IL1A, INHBB, IP6K2, IRAG2, IRAK1, ISCU, ITGB4, JAG2, JUN, KIF13B, KLF4, KLK8, KRT17, LDHB, LIF, MAPKAPK3, MDM2, MKNK2, MXD1, MXD4, NDRG1, NHLH2, NINJ1, NOL8, NOTCH1, NUDT15, NUPR1, OSGIN1, PCNA, PDGFA, PERP, PHLDA3, PIDD1, PITPNC1, PLK2, PLK3, PLXNB2, PMM1, POLH, POM121, PPM1D, PPP1R15A, PRKAB1, PRMT2, PROCR, PTPN14, PTPRE, RAB40C, RACK1, RAD51C, RAD9A, RALGDS, RAP2B, RB1, RCHY1, RETSAT, RGS16, RHBDF2, RNF19B, RPL18, RPL36, RPS12, RPS27L, RRAD, RRP8, RXRA, S100A10, S100A4, SAT1, SDC1, SEC61A1, SERPINB5, SERTAD3, SESN1, SFN, SLC19A2, SLC35D1, SLC3A2, SLC7A11, SOCS1, SP1, SPHK1, ST14, STEAP3, STOM, TAP1, TAX1BP3, TCHH, TCN2, TGFA, TGFB1, TM4SF1, TM7SF3, TNFSF9, TNNI1, TOB1, TP53, TP63, TPD52L1, TPRKB, TRAF4, TRAFD1, TRIAP1, TRIB3, TSC22D1, TSPYL2, TXNIP, UPP1, VAMP8, VDR, VWA5A, WRAP73, WWP1, XPC, ZBTB16, ZFP36L1, ZMAT3, ZNF365

Column: MOL2-17-1041-s007.xlsx-Pathways_geneset-HALLMARK_COAGULATION
Genes (138): A2M, ACOX2, ADAM9, ANG, ANXA1, APOA1, APOC1, APOC2, APOC3, ARF4, BMP1, C1QA, C1R, C1S, C2, C3, C8A, C8B, C8G, C9, CAPN2, CAPN5, CASP9, CD9, CFB, CFD, CFH, CFI, CLU, COMP, CPB2, CPN1, CPQ, CRIP2, CSRP1, CTSB, CTSE, CTSH, CTSK, CTSO, CTSV, DCT, DPP4, DUSP14, DUSP6, F10, F11, F12, F13B, F2, F2RL2, F3, F8, F9, FBN1, FGA, FGG, FN1, FURIN, FYN, GDA, GNB2, GNG12, GP1BA, GP9, GSN, HMGCS2, HNF4A, HPN, HRG, HTRA1, ISCU, ITGA2, ITGB3, ITIH1, KLF7, KLK8, KLKB1, LAMP2, LEFTY2, LGMN, LRP1, LTA4H, MAFF, MASP2, MBL2, MEP1A, MMP1, MMP10, MMP11, MMP14, MMP15, MMP2, MMP3, MMP7, MMP8, MMP9, MSRB2, MST1, OLR1, P2RY1, PDGFB, PECAM1, PEF1, PF4, PLAT, PLAU, PLEK, PLG, PREP, PROC, PROS1, PROZ, PRSS23, RABIF, RAC1, RAPGEF3, RGN, S100A1, S100A13, SERPINA1, SERPINB2, SERPINC1, SERPINE1, SERPING1, SH2B2, SIRT2, SPARC, TF, TFPI2, THBD, THBS1, TIMP1, TIMP3, TMPRSS6, USP11, VWF, WDR1

Column: MOL2-17-1041-s007.xlsx-Pathways_geneset-HALLMARK_APICAL_JUNCTION
Genes (200): ACTA1, ACTB, ACTC1, ACTG1, ACTG2, ACTN1, ACTN2, ACTN3, ACTN4, ADAM15, ADAM23, ADAM9, ADAMTS5, ADRA1B, AKT2, AKT3, ALOX15B, AMH, AMIGO1, AMIGO2, ARHGEF6, ARPC2, ATP1A3, B4GALT1, BAIAP2, BMP1, CADM2, CADM3, CALB2, CAP1, CD209, CD274, CD276, CD34, CD86, CD99, CDH1, CDH11, CDH15, CDH3, CDH4, CDH6, CDH8, CDK8, CDSN, CERCAM, CLDN11, CLDN14, CLDN15, CLDN18, CLDN19, CLDN4, CLDN5, CLDN6, CLDN7, CLDN8, CLDN9, CNN2, CNTN1, COL16A1, COL17A1, COL9A1, CRAT, CRB3, CTNNA1, CTNND1, CX3CL1, DHX16, DLG1, DMP1, DSC1, DSC3, EGFR, EPB41L2, EVL, EXOC4, FBN1, FLNC, FSCN1, FYB1, GAMT, GNAI1, GNAI2, GRB7, GTF2F1, HADH, HRAS, ICAM1, ICAM2, ICAM4, ICAM5, IKBKG, INPPL1, INSIG1, IRS1, ITGA10, ITGA2, ITGA3, ITGA9, ITGB1, ITGB4, JAM3, JUP, KCNH2, KRT31, LAMA3, LAMB3, LAMC2, LAYN, LDLRAP1, LIMA1, MADCAM1, MAP3K20, MAP4K2, MAPK11, MAPK13, MAPK14, MDK, MMP2, MMP9, MPZL1, MPZL2, MSN, MVD, MYH10, MYH9, MYL12B, MYL9, NECTIN1, NECTIN2, NECTIN3, NECTIN4, NEGR1, NEXN, NF1, NF2, NFASC, NHERF4, NLGN2, NLGN3, NRAP, NRTN, NRXN2, PALS1, PARD6G, PARVA, PBX2, PCDH1, PECAM1, PFN1, PIK3CB, PIK3R3, PKD1, PLCG1, PPP2R2C, PTEN, PTK2, PTPRC, RAC2, RASA1, RHOF, RRAS, RSU1, SDC3, SGCE, SHC1, SHROOM2, SIRPA, SKAP2, SLC30A3, SLIT2, SORBS3, SPEG, SRC, STX4, SYK, SYMPK, TAOK2, TGFBI, THBS3, THY1, TIAL1, TJP1, TMEM8B, TNFRSF11B, TRAF1, TRO, TSC1, TSPAN4, TUBG1, VASP, VAV2, VCAM1, VCAN, VCL, VWF, WASL, WNK4, YWHAH, ZYX

Column: MOL2-17-1041-s007.xlsx-Pathways_geneset-HALLMARK_NOTCH_SIGNALING
Genes (32): APH1A, ARRB1, CCND1, CUL1, DLL1, DTX1, DTX2, DTX4, FBXW11, FZD1, FZD5, FZD7, HES1, HEYL, JAG1, KAT2A, LFNG, MAML2, NOTCH1, NOTCH2, NOTCH3, PPARD, PRKCA, PSEN2, PSENEN, RBX1, SAP30, SKP1, ST3GAL6, TCF7L2, WNT2, WNT5A

Column: MOL2-17-1041-s007.xlsx-Pathways_geneset-HALLMARK_KRAS_SIGNALING_DN
Genes (200): ABCB11, ABCG4, ACTC1, ADRA2C, AKR1B10, ALOX12B, AMBN, ARHGDIG, ARPP21, ASB7, ATP4A, ATP6V1B1, BARD1, BMPR1B, BRDT, BTG2, C5, CACNA1F, CACNG1, CALCB, CALML5, CAMK1D, CAPN9, CCDC106, CCNA1, CCR8, CD207, CD40LG, CD80, CDH16, CDKAL1, CELSR2, CHRNG, CHST2, CKM, CLDN16, CLDN8, CLPS, CLSTN3, CNTFR, COL2A1, COPZ2, COQ8A, CPA2, CPB1, CPEB3, CYP11B2, CYP39A1, DCC, DLK2, DTNB, EDAR, EDN1, EDN2, EFHD1, EGF, ENTPD7, EPHA5, FGF16, FGF22, FGFR3, FGGY, FSHB, GAMT, GDNF, GP1BA, GP2, GPR19, GPR3, GPRC5C, GRID2, GTF3C5, HNF1A, HSD11B2, HTR1B, HTR1D, IDUA, IFI44L, IFNG, IGFBP2, IL12B, IL5, INSL5, IRS4, ITGB1BP2, ITIH3, KCND1, KCNE2, KCNMB1, KCNN1, KCNQ2, KLHDC8A, KLK7, KLK8, KMT2D, KRT1, KRT13, KRT15, KRT4, KRT5, LFNG, LGALS7, LYPD3, MACROH2A2, MAGIX, MAST3, MEFV, MFSD6, MSH5, MTHFR, MX1, MYH7, MYO15A, MYOT, NGB, NOS1, NPHS1, NPY4R, NR4A2, NR6A1, NRIP2, NTF3, NUDT11, OXT, P2RX6, P2RY4, PAX3, PAX4, PCDHB1, PDCD1, PDE6B, PDK2, PKP1, PLAG1, PNMT, PRKN, PRODH, PROP1, PTGFR, PTPRJ, RGS11, RIBC2, RSAD2, RYR1, RYR2, SCGB1A1, SCN10A, SELENOP, SERPINA10, SERPINB2, SGK1, SHOX2, SIDT1, SKIL, SLC12A3, SLC16A7, SLC25A23, SLC29A3, SLC30A3, SLC38A3, SLC5A5, SLC6A14, SLC6A3, SMPX, SNCB, SNN, SOX10, SPHK2, SPRR3, SPTBN2, SSTR4, STAG3, SYNPO, TAS2R4, TCF7L1, TCL1A, TENM2, TENT5C, TEX15, TFAP2B, TFCP2L1, TFF2, TG, TGFB2, TGM1, THNSL2, THRB, TLX1, TNNI3, TSHB, UGT2B17, UPK3B, VPREB1, VPS50, WNT16, YBX2, YPEL1, ZBTB16, ZC2HC1C, ZNF112

Column: MOL2-17-1041-s007.xlsx-Pathways_geneset-HALLMARK_ADIPOGENESIS
Genes (200): ABCA1, ABCB8, ACAA2, ACADL, ACADM, ACADS, ACLY, ACO2, ACOX1, ADCY6, ADIG, ADIPOQ, ADIPOR2, AGPAT3, AIFM1, AK2, ALDH2, ALDOA, ANGPT1, ANGPTL4, APLP2, APOE, ARAF, ARL4A, ATL2, ATP1B3, ATP5PO, BAZ2A, BCKDHA, BCL2L13, BCL6, C3, CAT, CAVIN1, CAVIN2, CCNG2, CD151, CD302, CD36, CDKN2C, CHCHD10, CHUK, CIDEA, CMBL, CMPK1, COL15A1, COL4A1, COQ3, COQ5, COQ9, COX6A1, COX7B, COX8A, CPT2, CRAT, CS, CYC1, CYP4B1, DBT, DDT, DECR1, DGAT1, DHCR7, DHRS7, DHRS7B, DLAT, DLD, DNAJB9, DNAJC15, DRAM2, ECH1, ECHS1, ELMOD3, ELOVL6, ENPP2, EPHX2, ESRRA, ESYT1, ETFB, FABP4, FAH, FZD4, G3BP2, GADD45A, GBE1, GHITM, GPAM, GPAT4, GPD2, GPHN, GPX3, GPX4, GRPEL1, HADH, HIBCH, HSPB8, IDH1, IDH3A, IDH3G, IFNGR1, IMMT, ITGA7, ITIH5, ITSN1, JAGN1, LAMA4, LEP, LIFR, LIPE, LPCAT3, LPL, LTC4S, MAP4K3, MCCC1, MDH2, ME1, MGLL, MGST3, MIGA2, MRAP, MRPL15, MTARC2, MTCH2, MYLK, NABP1, NDUFA5, NDUFAB1, NDUFB7, NDUFS3, NKIRAS1, NMT1, OMD, ORM1, PDCD4, PEMT, PEX14, PFKFB3, PFKL, PGM1, PHLDB1, PHYH, PIM3, PLIN2, POR, PPARG, PPM1B, PPP1R15B, PRDX3, PREB, PTCD3, PTGER3, QDPR, RAB34, REEP5, REEP6, RETN, RETSAT, RIOK3, RMDN3, RNF11, RREB1, RTN3, SAMM50, SCARB1, SCP2, SDHB, SDHC, SLC19A1, SLC1A5, SLC25A1, SLC25A10, SLC27A1, SLC5A6, SLC66A3, SNCG, SOD1, SORBS1, SOWAHC, SPARCL1, SQOR, SSPN, STAT5A, STOM, SUCLG1, SULT1A1, TALDO1, TANK, TKT, TOB1, TST, UBC, UBQLN1, UCK1, UCP2, UQCR10, UQCR11, UQCRC1, UQCRQ, VEGFB, YWHAG
